Gene lists read by software from the paper's tables and supplementary files (Rummagene). Names were converted to human gene symbols, whatever the organism studied; row order is not kept.

Genes (44): MRPL39, UQCRC1, PDHB, ALDH1B1, MCCC2, AIFM1, GPD2, GTPBP6, PMPCB, ISCU, PNPT1, ALDH2, UQCRC2, MRPL37, PHB1, DNAJA3, GFM1, ACOT9, AASS, PC, OTC, MMADHC, OAT, HADH, ATP5MC3, AARS2, PITRM1, PMPCA, DLAT, ATP5F1A, MTO1, SDHA, GFM2, NDUFS1, SHMT2, NDUFA2, ATP5F1D, ATP5F1B, TRAK1, HSPA9, ME2, ACSS1, YARS2, DLD
Column: EMS204165-supplement-Proteins_identified_in_Fig_2.xlsx-Hsp90-dependent_subset-Gene_names

Genes (144): DDX3X, CCT5, ZZEF1, NAP1L4, CCT2, HNRNPK, FKBP5, ANXA11, ELOB, BMP2K, TIMM8B, DDI2, HSPD1, ALB, TFRC, PCMT1, PSMB9, CAPRIN1, FKBP4, CACYBP, FUBP3, PSMB6, SF1, PSMD3, SAMD9, PSMA4, UBL4A, PSMA1, VCP, PA2G4, DNAJC7, BAG6, YBX1, EDF1, HUWE1, RAB3IL1, KRT10, SGTA, DCAF11, CEP44, CCT4, ARRB2, NUDCD3, PPP5C, CUL4A, NUP93, ALOX15, DNAJB4, UBR4, MT-CO1, MIS18A, HBA1, CAD, CDC37, PSMA7, METTL15, SCN2A, NUDCD2, RPL30, ANXA7, ELF1, ATXN2L, CCT3, PSMB1, KRT2, NUFIP2, UBAC1, CLINT1, EEF1A2, CCT8, EEF1D, UBE2O, RPSA, RPL7, PSME2, DNAJA2, EIF5B, CA2, GAPVD1, PSMB5, FMC1-LUC7L2, NUSAP1, KRT6B, ACACA, HSP90AA1, OTC, SRI, GLUL, VPS13C, PSMB3, RUVBL2, PSMD11, HECTD3, HBB, SRSF3, PSMB4, KRT1, RPL38, EIF2S3, FKBP3, APOB, RPAP3, PSMB2, HSPA8, TUBA1B, ELOA, PTPN6, HMBS, STIP1, DNAJB1, EIF4B, RAN, PSMD1, EIF2A, EEF1G, EPS15, DNAJB2, ST13, HSP90AB1, SIRT2, NAP1L1, PSME1, TRIM58, CCT6A, IPO5, ABCF1, PSMA2, RNF123, PABPC1, CKM, SORBS1, GAPDH, PPP6C, WNK1, PSMC5, EIF2AK1, PDAP1, PSMG1, FBXO30, PPP6R1, KRT9, DNAJA4, OIP5, ATG4D
Column: EMS204165-supplement-Supp_mat_table_1.xlsx-Table_1-Unnamed_2

Paper: PMC7617541
